Gene lists read by software from the paper's tables and supplementary files (Rummagene). Names were converted to human gene symbols, whatever the organism studied; row order is not kept.

Genes (188): ABL1, ABL2, ACVR2B, AKT1, AKT2, AKT3, ALK, ARAF, ATM, ATR, AURKA, AURKB, AXL, BMP2K, BMPR1B, BRD2, BTK, CAMK1, CAMK2A, CAMK2D, CAMK4, CAMKK1, CAMKK2, CDK1, CDK12, CDK2, CDK3, CDK4, CDK5, CDK6, CDK7, CDK8, CDK9, CHEK1, CHEK2, CHUK, CSK, CSNK1A1, CSNK1D, CSNK1G1, CSNK2A1, CSNK2A2, CSNK2B, DMPK, DYRK1A, DYRK1B, DYRK2, EGFR, EIF2AK2, EPHB4, ERBB2, ERBB3, FASTK, FLT3, FOXO3, FRK, FYN, GRK2, GSK3A, GSK3B, HCK, HIPK1, HIPK2, IGF1R, IKBKB, IKBKE, ILK, INSR, KIT, KRIT1, LATS1, LATS2, LCK, LMTK3, LRRK2, LYN, MAP2K1, MAP2K3, MAP2K4, MAP2K6, MAP3K14, MAP3K3, MAP3K5, MAP3K7, MAP3K8, MAPK1, MAPK10, MAPK11, MAPK12, MAPK13, MAPK14, MAPK15, MAPK3, MAPK7, MAPK8, MAPK9, MAPKAPK2, MAPKAPK5, MARK2, MAST1, MELK, MERTK, MINK1, MOK, MTOR, NEK2, NEK6, NLK, NTRK1, NTRK2, NTRK3, PAK1, PAK2, PAK5, PAK6, PBK, PDGFRB, PDK1, PDK2, PDPK1, PIKFYVE, PIM1, PIM3, PKD1, PKMYT1, PKN1, PKN3, PLK1, PLK2, PLK3, PLK4, POMK, PRKAA1, PRKAA2, PRKACA, PRKACB, PRKCA, PRKCB, PRKCD, PRKCE, PRKCI, PRKCQ, PRKCZ, PRKD1, PRKD2, PRKD3, PRKDC, PRKG2, PRRT2, PTK2, PTK6, RAF1, RET, RIPK1, RIPK3, RPS6KA1, RPS6KA3, RPS6KA4, RPS6KA5, RPS6KB1, RYK, SCYL2, SGK1, SIK1, SRC, STK11, STK26, STK3, STK38, STK38L, STK4, STRADA, SYK, TBK1, TEC, TGFBR1, TGFBR2, TNK2, TRIM33, TRRAP, TTK, TYK2, TYRO3, UHMK1, VRK1, WEE1, WEE2, YES1
Column: 41598_2021_85331_MOESM1_ESM.xlsx-Sheet1-Unnamed_1
Caption: Supplementary Information 1

Paper: PMC7994809
